Source: Rummagene, which extracts columns of genes from supplementary tables. Genes are given as human symbols even where the study used another organism, and not in the table's order.

Genes (10): KRT23, KRT25, KRT26, KRT28, KRT34, KRT38, KRT39, KRT40, KRT7, KRT84
Column: 12864_2019_Article_5503.nxml--Gene_symbol
Caption: Six cDNA libraries of the long-hair rabbit groups (L1, L2, and L**3**)  KRT genes from KRT family differentially expressed in the skin of short-hair and long-hair rabbits. The keratin filament (GO:0045095) and intermediate filament (GO:0005882) in the cellular component category were enriched by KRT7 and KRT34, respectively. The epithelial cell differentiation (GO:0030855) in the biological process category was enriched by KRT40KRT7KRT23KRT25KRT26KRT28KRT34KRT38KRT39KRT40KRT84

Paper: PMC6377753
